Paper: PMC7025138 (part 11 of 13)
Gene lists read by software from the paper's tables and supplementary files (Rummagene). Names were converted to human gene symbols, whatever the organism studied; row order is not kept.

Column: mmc2.xlsx-Table_S6-Unnamed_756
Genes (12): CLHC1, CLIP3, DECR2, DENND10, FOXC1, KRT76, L3HYPDH, MFGE8, MTERF3, MYH2, PAX6, TBXAS1

Column: mmc2.xlsx-Table_S6-Unnamed_757
Genes (12): CCDC121, CCDC43, CNN3, COL11A2, FBN2, GPC6, H1-7, METTL13, NLGN1, SRR, SULT2B1, TMEM143

Column: mmc2.xlsx-Table_S6-Unnamed_758
Genes (12): ACTR3B, ARID1B, BANP, BMP7, ERI2, HACL2, HAUS1, LRRC31, SYNGR4, TPRG1L, UMODL1, ZNF229

Column: mmc2.xlsx-Table_S6-Unnamed_759
Genes (13): ACSM4, AKIP1, CNGB3, COL6A6, DUS3L, FOLH1, HAMP, IL2, OR13F1, PCDHA10, PPP3CB, PRMT6, TRAFD1

Column: mmc2.xlsx-Table_S6-Unnamed_760
Genes (13): CCL19, GGN, HOXA5, ICE2, JAKMIP3, MTHFSD, NPNT, PARK7, PHAX, PKP4, PTGIS, RHEBL1, XPR1

Column: mmc2.xlsx-Table_S6-Unnamed_761
Genes (12): ATF5, CFAP70, CLHC1, DCLRE1A, GNGT1, HSPA14, MTCL3, NUDT5, OR10A2, OR2T27, RETREG3, SNX11

Column: mmc2.xlsx-Table_S6-Unnamed_762
Genes (11): ACAD8, AHCYL2, ANKRD26, C8A, CLEC11A, COL11A2, DNTTIP2, IRGC, LIMK2, NOD1, S100A8

Column: mmc2.xlsx-Table_S6-Unnamed_763
Genes (13): ACTC1, DPAGT1, KYAT3, LRRC31, NANOGNB, OR4D6, RABEPK, SLC1A1, TACR2, UVSSA, VWA2, WASHC5, ZNF329

Column: mmc2.xlsx-Table_S6-Unnamed_764
Genes (12): ARC, ARMCX6, ART3, C1QB, IYD, LTK, MATN1, METRNL, PCDHA10, QDPR, ZNF589, ZNF99

Column: mmc2.xlsx-Table_S6-Unnamed_765
Genes (11): ATP1B3, AVL9, CAPN9, FDXR, GABPB1, GGN, GPR173, GPR180, PAH, TMEM233, ZNF556

Column: mmc2.xlsx-Table_S6-Unnamed_766
Genes (13): DSCAM, GGT5, LSM5, MAP7D3, MTCL3, OR2Y1, OR5M9, PEX16, SAMD4B, SMIM43, TEX30, TRMT61A, ZNF462

Column: mmc2.xlsx-Table_S6-Unnamed_767
Genes (11): ANGPTL7, CTH, GEMIN6, GUCA2B, IGLON5, IQCE, MMAB, NRK, POLR3C, RPP25, TOM1L1

Column: mmc2.xlsx-Table_S6-Unnamed_768
Genes (12): ANO8, CACNB1, DYNC2I1, DYNLT1, FAM110D, FAT4, GABRG2, MAML2, SERPINE1, TACR2, TIMM10, ZNF415

Column: mmc2.xlsx-Table_S6-Unnamed_769
Genes (10): ART3, FBXW9, GPR119, GPR25, LRRC14, MYLK2, PRB3, SFR1, TIPRL, ZNF221

Column: mmc2.xlsx-Table_S6-Unnamed_770
Genes (11): ACOT12, AGO1, ANAPC16, CAPN9, CTPS1, CYP4F12, DEUP1, POTEA, SLC2A13, ZNF276, ZNF579

Column: mmc2.xlsx-Table_S6-Unnamed_771
Genes (12): ANKRD23, CRB3, DPP6, ESS2, OR5M9, PAPOLB, PRCP, QTRT1, RPAIN, SPTY2D1, THAP10, TRPV2

Column: mmc2.xlsx-Table_S6-Unnamed_772
Genes (11): ACBD6, IGLON5, LIN9, LIPJ, LYPD8, NEMP2, NUDT11, PDZD8, SARS2, SHISA9, TMEM208

Column: mmc2.xlsx-Table_S6-Unnamed_773
Genes (12): ADAMTS16, CLEC10A, COMMD2, DNMT3L, GABRG2, GAS2, MPDU1, OPRM1, PUS1, RBP2, SEMA6B, VIPR2

Column: mmc2.xlsx-Table_S6-Unnamed_774
Genes (12): ANKRD66, CCL1, DMKN, GDNF, HMGB2, IL17RC, KIAA0319, MPPED2, MYLK2, SCRN2, TLDC2, TMA7

Column: mmc2.xlsx-Table_S6-Unnamed_775
Genes (12): ACOT12, AIM2, CD163L1, COL27A1, DAZAP2, DIRAS3, MUSK, POLA2, PRMT9, PUS10, SCNN1A, TMEM242

Column: mmc2.xlsx-Table_S6-Unnamed_776
Genes (11): ALPK3, APOA2, CXCL3, DPP6, OR12D3, OR13C5, PDCD2, PVR, SF3A3, TBX5, TMEM128

Column: mmc2.xlsx-Table_S6-Unnamed_777
Genes (12): DYNLL1, EHBP1L1, IL5, JAK2, KGD4, LRATD1, LYPD8, MAGED4, MRPL30, OR51M1, SLC67A2, SQSTM1

Column: mmc2.xlsx-Table_S6-Unnamed_778
Genes (11): ARHGAP32, C1QL4, CCDC144A, CD200R1, CEBPG, CES4A, ITIH5, NAIF1, OPRM1, PLN, TCTN2

Column: mmc2.xlsx-Table_S6-Unnamed_779
Genes (12): CCDC163, CCL1, CETN3, DACH1, FAM20C, GARIN2, IPO13, JDP2, PIGL, RBM23, ROR2, WDR5

Column: mmc2.xlsx-Table_S6-Unnamed_780
Genes (11): ATP2B2, ELAVL2, FGFR1, GAL3ST3, GPBP1, HSP90AA1, MRPL4, MUSK, MYPOP, RAB36, SOS1

Column: mmc2.xlsx-Table_S6-Unnamed_781
Genes (12): BTNL2, CDH9, DDX19B, EQTN, INTS3, OR12D3, PRDM15, SCML1, SERPINE3, SPG11, SRSF3, TMEM140

Column: mmc2.xlsx-Table_S6-Unnamed_782
Genes (12): B4GALNT3, CTSK, ERI1, G6PC2, GMDS, MAGED4, OLFML1, PUM3, PYCR3, RXFP4, SLC9C1, ZFP69

Column: mmc2.xlsx-Table_S6-Unnamed_783
Genes (11): C1QL4, C1QTNF9, EIF5B, ITIH2, JRKL, NECTIN3, NLRP10, RPAP3, SPACA7, TMEM164, ZNF773

Column: mmc2.xlsx-Table_S6-Unnamed_784
Genes (12): ALG5, CNOT1, GARIN2, HOXA4, MED24, NF2, NOVA2, PHACTR3, PRPF40A, RASL11A, RWDD2B, ST7L

Column: mmc2.xlsx-Table_S6-Unnamed_785
Genes (11): ATP2B2, BRWD3, COL5A3, LINGO4, NKRF, NR5A2, OR3A2, RAD52, RAP2B, SPANXN3, ZNF490

Column: mmc2.xlsx-Table_S6-Unnamed_786
Genes (12): ARNT, BTNL2, DNAH5, FGF4, FHIP2B, GRK4, LRRC45, MED7, MYL6B, PMS2, SCARA3, TCAIM

Column: mmc2.xlsx-Table_S6-Unnamed_787
Genes (12): B4GALNT3, HDAC4, HSD11B2, LCE1C, NCDN, NPM2, NUDT10, PDS5A, RBBP9, TANC1, TRUB1, XTBD1

Column: mmc2.xlsx-Table_S6-Unnamed_788
Genes (12): AMTN, C1QTNF9, CPA1, CTBP1, FBXO17, LRRC8C, METTL5, MMGT1, ORM1, PNPO, WNT8B, ZP1

Column: mmc2.xlsx-Table_S6-Unnamed_789
Genes (12): ACCSL, ARHGAP23, CST1, DPRX, ENO1, ERCC4, GSTM3, HES5, OGG1, PHACTR3, TFEC, ZUP1

Column: mmc2.xlsx-Table_S6-Unnamed_790
Genes (12): ACY1, CACNA1E, CCT8L2, CEP128, FANK1, GNAT3, MPC2, MYO7A, NECTIN4, POLR3H, SPANXN3, UBE2U

Column: mmc2.xlsx-Table_S6-Unnamed_791
Genes (11): ARFGAP2, CASKIN2, CDH5, CEACAM19, DCLRE1C, FGF4, LYPD3, RBMS3, SNX2, TRIM22, UPK2

Column: mmc2.xlsx-Table_S6-Unnamed_792
Genes (11): CHST15, DHRS1, DNAJC2, EPG5, HSD11B2, NUTM2D, PCDHGC3, PPP4R4, PTPRU, SEC16A, SP140L

Column: mmc2.xlsx-Table_S6-Unnamed_793
Genes (12): BMPR1A, CPA1, DHRSX, EID2B, HSD17B3, KCTD13, NLRP2, OR10Q1, PEBP4, PERP, RAB6A, UTRN

Column: mmc2.xlsx-Table_S6-Unnamed_794
Genes (12): AARS2, ACAT1, ADAMTSL5, BHMT, FADS3, GCNT4, HES5, LDLRAD1, OR5B3, RAET1E, RNF208, ZNF627

Column: mmc2.xlsx-Table_S6-Unnamed_795
Genes (11): AIFM2, AIG1, CCT8L2, GGCT, HGFAC, KRTAP1-3, NDC1, PIGS, PRSS53, TMEM52, TUBB4A

Column: mmc2.xlsx-Table_S6-Unnamed_796
Genes (12): ACKR5, FKRP, LDLRAD3, PABPC4L, PELI3, RAB15, RYR3, SLCO1A2, STK25, UPK2, ZNF26, ZNF324

Column: mmc2.xlsx-Table_S6-Unnamed_797
Genes (11): AGAP2, CCDC42, GJA3, GPATCH11, HERC2, KCNE3, NFATC1, OR9A2, PCDHGC3, SOX12, URB1

Column: mmc2.xlsx-Table_S6-Unnamed_798
Genes (12): CAPN8, DHRS2, DVL1, FBXL14, GPR82, HTR5A, IRX6, NOCT, PERP, RNF8, TOP3B, ZNF684

Column: mmc2.xlsx-Table_S6-Unnamed_799
Genes (11): EPHB2, FANCI, IFIT5, ITPRID1, KCNJ6, NDRG3, OR8K1, PKD1L1, RAET1E, UBE2E1, WDR91

Column: mmc2.xlsx-Table_S6-Unnamed_800
Genes (12): BMP15, CC2D1B, CMAS, ENTR1, EPHX4, H3C2, KAT6A, RGS20, SACK1H, SPMIP9, TNFRSF10C, TRIM52

Column: mmc2.xlsx-Table_S6-Unnamed_801
Genes (10): ATG10, EID2, FAM221B, GTF3C2, OR2B11, RNF5, SOS2, TAAR5, ZNF227, ZNF575

Column: mmc2.xlsx-Table_S6-Unnamed_802
Genes (10): CARF, CAVIN4, GNL3, PHYHD1, PRRT3, RPUSD4, RYR3, SYF2, TARM1, TRIB3

Column: mmc2.xlsx-Table_S6-Unnamed_803
Genes (11): ALKAL2, AP1M2, CCDC42, CHFR, DRAM2, FLRT1, HABP2, OR6M1, PHACTR4, SERINC2, THOC7

Column: mmc2.xlsx-Table_S6-Unnamed_804
Genes (11): AGTR1, IRX6, IZUMO1, KRT80, NVL, PRMT2, PROP1, PRPH2, STARD9, UBE2D2, ZNF878

Column: mmc2.xlsx-Table_S6-Unnamed_805
Genes (12): BSND, BTG3, EPAS1, FADS1, FAM53A, GABRD, MTRF1L, PKD1L1, PTPN14, RGS13, SLC17A9, TSPAN19

Column: mmc2.xlsx-Table_S6-Unnamed_806
Genes (12): AKAP14, CCL20, CILP, GRIA2, GRIN2C, H3C2, H4C8, NT5DC1, NUDT15, PLEKHA4, SKI, SPRED2

Column: mmc2.xlsx-Table_S6-Unnamed_807
Genes (10): ABAT, ANO4, CUBN, DNAAF2, HSFY1, OR2B11, PFKL, RPL7L1, STAC2, ZNF800

Column: mmc2.xlsx-Table_S6-Unnamed_808
Genes (12): ADGRG4, GPR137C, KBTBD13, KCNMB4, KRABD4, MYRFL, PHYHD1, RPP14, SLC22A6, SLC25A35, SLCO3A1, USP1

Column: mmc2.xlsx-Table_S6-Unnamed_809
Genes (12): ALKAL2, CEP70, GNMT, IMPG2, MLLT6, NEK8, PM20D1, PRIM1, SPATA31D3, TADA1, TRAPPC2L, ZNF644

Column: mmc2.xlsx-Table_S6-Unnamed_810
Genes (12): BTBD3, FOXRED2, IZUMO1, MED26, NLRP3, OR51G1, OR6K3, OR8H3, PLEKHF2, RAB3IP, WBP2, ZNF14

Column: mmc2.xlsx-Table_S6-Unnamed_811
Genes (12): FAM110C, GABRD, HMBOX1, IL17D, ITGA9, MTFR1, OPN3, OR2A2, RIBC2, TEF, TKTL1, TRAPPC13

Column: mmc2.xlsx-Table_S6-Unnamed_812
Genes (12): ATG4A, DNAI1, FBXO36, KIAA1210, LYRM2, PLEKHA4, RELL2, S100Z, SLC25A29, SLC47A2, ZDHHC2, ZNF597

Column: mmc2.xlsx-Table_S6-Unnamed_813
Genes (12): ANAPC10, ANO4, ARMC8, BTD, DCX, DTNBP1, HHLA2, KCNJ9, PGAM2, SYCN, UBE2N, ZNF616

Column: mmc2.xlsx-Table_S6-Unnamed_814
Genes (12): ADGRG4, ANKRD7, CNOT12, ERAP1, GABRR1, INPP1, ITGB1BP2, KRT40, NAA38, RSPH3, SREK1IP1, TMIGD1

Column: mmc2.xlsx-Table_S6-Unnamed_815
Genes (12): ABCF2, ALOX12B, CEP70, CLDN19, DHH, FAM174B, LACC1, LILRB1, OR5P2, SLC1A4, SP4, VPS26A

Column: mmc2.xlsx-Table_S6-Unnamed_816
Genes (11): B4GALNT4, CPA4, FADD, NDUFV2, OR51G1, PLA2G2E, RNF207, SRBD1, TKFC, TMEM68, YIPF5

Column: mmc2.xlsx-Table_S6-Unnamed_817
Genes (12): CACNG1, ECT2, HGSNAT, LMNTD1, METTL25B, MFSD2A, RCC1L, RFX7, RIBC2, RRH, SNAP29, UBE2D1

Column: mmc2.xlsx-Table_S6-Unnamed_818
Genes (11): BOLA2, FBXL20, FRMD5, IL12A, LRRC27, MAPKAPK5, MRTFB, NUTM2G, RTF2, SLC47A2, ZCCHC10

Column: mmc2.xlsx-Table_S6-Unnamed_819
Genes (12): CCDC71, CNOT10, DNER, HSBP1, KREMEN1, LARP1B, RAB3A, SLC25A10, SLIT2, SYCN, ZNF233, ZZZ3

Column: mmc2.xlsx-Table_S6-Unnamed_820
Genes (12): B4GALT2, CREB3L2, CYP2S1, DCUN1D5, DPEP1, ITPK1, JMY, NCAM2, SLC25A30, TMIGD1, TNPO1, ZNF280C

Column: mmc2.xlsx-Table_S6-Unnamed_821
Genes (11): ADCYAP1R1, CCT6A, DHH, DNAAF11, GTF2H4, HTR6, LENG9, MGP, PLET1, RBBP8, TIAL1

Column: mmc2.xlsx-Table_S6-Unnamed_822
Genes (11): ABCA4, B4GALNT4, FYCO1, LALBA, LHFPL3, LIPT1, MMP12, RTL8C, TAF9B, TIMD4, UTF1

Column: mmc2.xlsx-Table_S6-Unnamed_823
Genes (12): AKR7L, ARHGAP31, BCL7B, CACNG1, CHST7, FCF1, GBP7, RPS28, SYT3, TCTN3, ZNF322, ZNF738

Column: mmc2.xlsx-Table_S6-Unnamed_824
Genes (12): ADGRF5, AKAP4, BBS7, CWH43, DCAF15, FRMD5, OR5T3, PPP1R16A, SPRED1, TRIP10, UTP23, ZNF160

Column: mmc2.xlsx-Table_S6-Unnamed_825
Genes (12): CHGA, KCNE1, KRTAP5-4, MIX23, MKX, PRG4, SH2D4A, SLC25A10, STK32B, STYX, TMEM8B, WDR36

Column: mmc2.xlsx-Table_S6-Unnamed_826
Genes (11): CATSPER4, FZD6, IFT25, INTU, KRT8, OR7G2, PCOLCE, PSRC1, RSBN1, SIM1, SLC25A30

Column: mmc2.xlsx-Table_S6-Unnamed_827
Genes (12): ABT1, ACTRT3, ADCYAP1R1, CNGA2, COPS7A, LRRC1, MR1, OR1C1, TJAP1, TNMD, USP53, ZNF70

Column: mmc2.xlsx-Table_S6-Unnamed_828
Genes (11): ABHD12, CLDND1, LHFPL3, MED31, OR2M2, RNF115, RUVBL2, TCHHL1, ZNF280D, ZNF324B, ZNF879

Column: mmc2.xlsx-Table_S6-Unnamed_829
Genes (11): CD68, CXCL8, EFCAB7, FBXL13, GBP7, HLA-F, KCNA2, OR2C1, RCN2, RPS6KL1, ZNF444

Column: mmc2.xlsx-Table_S6-Unnamed_830
Genes (12): AKAP4, BCAN, BEX1, BMP3, CNTRL, GPR34, LIMK1, NYAP2, PPP1R2C, TECR, ZBTB46, ZNF721

Column: mmc2.xlsx-Table_S6-Unnamed_831
Genes (12): CCNQ, CHERP, DGKQ, EZH2, ISL2, MAP1B, MIX23, PRKCI, PSMC4, SPATA21, SUN5, TAS2R41

Column: mmc2.xlsx-Table_S6-Unnamed_832
Genes (11): CATSPER4, CPAMD8, KLF14, MRPL1, OR6N2, PNKD, TBCD, THOC2, WSCD1, ZKSCAN2, ZNF701

Column: mmc2.xlsx-Table_S6-Unnamed_833
Genes (11): CAMK2D, IL12B, LYPD4, NCBP2, PANK3, SACK1D, SERPINB9, TNMD, UMAD1, ZNF513, ZNF76

Column: mmc2.xlsx-Table_S6-Unnamed_834
Genes (12): ATP1A4, ATP6V1E1, CA13, CALHM1, DAG1, MED31, NABP2, NLGN2, SLC12A5, TAS2R3, TMX1, VILL

Column: mmc2.xlsx-Table_S6-Unnamed_835
Genes (11): ABCG5, ACP6, FAM131A, KCNA2, M1AP, PSMA2, PUS3, REEP6, UNC5D, ZAP70, ZNF706

Column: mmc2.xlsx-Table_S6-Unnamed_836
Genes (12): ATP13A2, BCAN, CNIH4, DVL3, GEM, LAMTOR5, MGAT4B, NKAP, OR2AG1, SERHL2, SLC17A4, ZMYM5

Column: mmc2.xlsx-Table_S6-Unnamed_837
Genes (12): BPIFB1, CPED1, DMWD, GPR162, HDAC9, LEUTX, LRRC57, PCYT2, PGBD1, SUN5, TRIM5, VSX1

Column: mmc2.xlsx-Table_S6-Unnamed_838
Genes (11): AP5M1, CTRC, GGA3, GJD2, GRID1, IL15, MRPS33, SCGB2A2, SNRPB, ZNF576, ZNF761

Column: mmc2.xlsx-Table_S6-Unnamed_839
Genes (11): AXDND1, BACE2, ILF2, MINK1, MTHFD1L, PI3, SACK1D, SUV39H1, TAS2R13, ZBTB21, ZSCAN1

Column: mmc2.xlsx-Table_S6-Unnamed_840
Genes (12): BPIFC, CWF19L2, GIN1, GYS1, HSD17B4, MKRN3, RGS12, SFMBT2, TAS2R3, TSSK1B, WFS1, ZNF180

Column: mmc2.xlsx-Table_S6-Unnamed_841
Genes (12): ABCG5, CYP20A1, GIMAP6, KIZ, MT1A, PPP6C, RECQL4, THAP3, THY1, TMEM63A, TTLL13, ZFP42

Column: mmc2.xlsx-Table_S6-Unnamed_842
Genes (12): ALS2, CEBPA, CFB, CLN8, DCAF8L2, NKAP, OR2H1, PGAP1, UBQLN1, VSTM4, WDR90, ZMIZ2

Column: mmc2.xlsx-Table_S6-Unnamed_843
Genes (10): BPIFB1, CHIC2, GARIN6, KLHL8, NEK1, NTHL1, ROM1, SUCLG2, TAT, VASH1

Column: mmc2.xlsx-Table_S6-Unnamed_844
Genes (12): BANF1, CIDEC, CLEC2B, GJD2, KCNC1, LAS1L, LYRM1, OTP, SETD3, TIAM2, USP39, ZNF468

Column: mmc2.xlsx-Table_S6-Unnamed_845
Genes (11): ANKRD6, CRYBG2, GDPD2, MAPK9, RGS1, RHBDF1, SNTB2, STAT4, TPRKB, USP21, ZFP36

Column: mmc2.xlsx-Table_S6-Unnamed_846
Genes (12): ABCC11, ALG1L2, COQ5, CYTL1, MKRN3, NUDT2, SMIM19, THSD7A, TRIM45, UGDH, VAMP2, ZNF836

Column: mmc2.xlsx-Table_S6-Unnamed_847
Genes (12): CAMSAP2, CAT, GAST, IL36B, MASP1, NCEH1, OR10A6, OSBPL7, PPEF2, TMEM135, TTLL13, ZDHHC8

Column: mmc2.xlsx-Table_S6-Unnamed_848
Genes (12): BLOC1S2, FAM76A, FERMT1, MAP4K2, MTUS2, OR2H1, REEP4, SEC62, SLC17A6, SYPL2, TBC1D22A, ZNF473

Column: mmc2.xlsx-Table_S6-Unnamed_849
Genes (11): BARHL2, CHD1, LRRIQ3, NEK10, PEF1, PRKAB1, PTGER2, RNASET2, TAT, TMUB1, ZNF91

Column: mmc2.xlsx-Table_S6-Unnamed_850
Genes (12): ADM5, EPHB1, FRMPD1, GCNT1, KRTAP10-7, OTP, PRKACG, ROBO3, SCN4A, SETDB2, WDR81, ZFP30

Column: mmc2.xlsx-Table_S6-Unnamed_851
Genes (12): CCR3, FNBP1, LCN8, MAP3K12, PAX6, PDIA5, PDILT, REST, RGS1, RUVBL1, TMPRSS11D, UCHL5

Column: mmc2.xlsx-Table_S6-Unnamed_852
Genes (12): ALG1L2, BTF3L4, CCDC121, H2AX, HEATR6, LRTM1, PAPSS2, PAQR4, PPP1R3F, RNGTT, STOX2, TRIM54

Column: mmc2.xlsx-Table_S6-Unnamed_853
Genes (12): ERI2, ERICH2, GALNT17, GTF3A, LMX1A, NHERF1, PPEF2, RET, TIMM22, TMC4, TMEM187, ZNF624

Column: mmc2.xlsx-Table_S6-Unnamed_854
Genes (12): BCHE, COA6, DNAJB7, DUSP29, MTUS2, PRMT6, SLC4A3, TBX20, UEVLD, VPS33B, ZG16B, ZMYM2

Column: mmc2.xlsx-Table_S6-Unnamed_855
Genes (12): ATL1, ENC1, ICE2, IL11, LRRIQ3, MPO, SLC25A22, SLC2A7, SPAG5, SPRYD3, STIMATE, ZNF574

Column: mmc2.xlsx-Table_S6-Unnamed_856
Genes (11): DCLRE1A, FRMPD1, GNS, IL26, MYT1L, PSMG1, REEP5, RHPN1, RPS6KA2, TCP1, TTLL11

Column: mmc2.xlsx-Table_S6-Unnamed_857
Genes (11): CCRL2, CHST13, LCN8, LYSET, RELN, S100A8, SLC35B4, SLC6A1, ST6GALNAC6, TRIM77, ZNF551

Column: mmc2.xlsx-Table_S6-Unnamed_858
Genes (12): BROX, CENPK, ERVFRD-1, IL4, LRTM1, MYOC, NGDN, REPIN1, SIX1, TBC1D10A, TXNDC9, WASHC5

Column: mmc2.xlsx-Table_S6-Unnamed_859
Genes (11): ANKRD39, CDC26, CELF3, CPSF7, GALNT17, GPRIN3, HMGB4, LRRC15, SRRT, XRCC6, ZNF680

Column: mmc2.xlsx-Table_S6-Unnamed_860
Genes (12): ARV1, ATP1B3, EFCAB11, GBX1, IQCF1, MADCAM1, TBX20, TFF1, TMEM44, TSGA10IP, UBQLN4, ZNF207

Column: mmc2.xlsx-Table_S6-Unnamed_861
Genes (12): ATL1, BACE1, CPSF4, LHFPL5, NANOG, NKX2-2, PALLD, PLAG1, RPS6KB2, TMEM253, TMPRSS15, ULK3

Column: mmc2.xlsx-Table_S6-Unnamed_862
Genes (11): ACER2, CCDC78, DIP2B, KCNMB3, LRRC8E, LSM5, MUC1, MYT1L, SKA2, ZNF254, ZNF74

Column: mmc2.xlsx-Table_S6-Unnamed_863
Genes (12): CLCNKA, DISC1, FBXO41, GUCA2A, MGAT5, OR6X1, SLC6A1, STX1A, TOM1L1, TYRO3, ZNF48, ZNF567

Column: mmc2.xlsx-Table_S6-Unnamed_864
Genes (12): CLPS, DENND2B, DYNLT1, ERVFRD-1, FSD2, OGFOD3, RAP2C, TBX22, UBQLNL, VPS26C, ZFAND4, ZFR2

Column: mmc2.xlsx-Table_S6-Unnamed_865
Genes (11): AMPH, BRCA1, CDC26, FBN1, LRRC8B, PSAPL1, SFR1, SLC15A2, TOPAZ1, WDR12, WDR24

Column: mmc2.xlsx-Table_S6-Unnamed_866
Genes (10): CASP14, DUT, FBXO25, GBX1, LRCH3, MRPS23, NAIP, SPG7, TTF2, ZNF407

Column: mmc2.xlsx-Table_S6-Unnamed_867
Genes (11): ASB9, COPS5, KBTBD3, MAN2C1, MYOD1, NKAIN1, SAA1, TMPRSS15, UQCC1, ZDHHC22, ZNF367

Column: mmc2.xlsx-Table_S6-Unnamed_868
Genes (12): CFAP44, EPS8L1, KREMEN2, LRRC8E, NDUFC2, RSPH10B, SLC2A13, URGCP, USP2, USP6NL, VN1R5, WDR4

Column: mmc2.xlsx-Table_S6-Unnamed_869
Genes (12): ACSM3, ADIPOQ, C2CD2L, MBD2, MGAT5, MYO1D, NDE1, PKHD1, PRAC1, SH2B1, SPTY2D1, ZMYM1

Column: mmc2.xlsx-Table_S6-Unnamed_870
Genes (11): ADAMTS13, BTK, CCDC150, CLPS, HDDC2, LIN9, NKX2-3, NTMT2, SHANK2, UBOX5, VARS1

Column: mmc2.xlsx-Table_S6-Unnamed_871
Genes (12): FBN1, GAS2, LTV1, NMS, OBSCN, RAB40B, RPS23, STMN2, TAS2R4, TGM1, XRCC2, ZNF138

Column: mmc2.xlsx-Table_S6-Unnamed_872
Genes (12): CNNM1, COX5A, CRIM1, LRRC75B, NES, PDCD6, S1PR3, SDHA, SNED1, TPSAB1, ZFYVE1, ZNF407

Column: mmc2.xlsx-Table_S6-Unnamed_873
Genes (12): ALG12, DACT3, HMGB2, HPD, LY6G5B, MTFP1, SAA1, SNTN, SURF4, TPTE2, ZNF354B, ZNF790

Column: mmc2.xlsx-Table_S6-Unnamed_874
Genes (11): INTS1, LARP7, LCE6A, MRGPRF, POMGNT1, PRMT9, PRSS16, SAMD8, SLC11A2, TUBB3, VN1R5

Column: mmc2.xlsx-Table_S6-Unnamed_875
Genes (11): ADIPOQ, COL7A1, ECM2, GDPD1, IFT140, MFSD12, OR2G6, PDCD2, SFTPD, TRIM4, ZNF765

Column: mmc2.xlsx-Table_S6-Unnamed_876
Genes (12): DDIT4, EPN2, HAO2, KGD4, MRS2, NKX2-3, OCLN, SLC38A6, SLC9B2, TNFSF15, ZNF250, ZNF566

Column: mmc2.xlsx-Table_S6-Unnamed_877
Genes (11): CD200R1, DLC1, HPN, HS6ST3, ITGA10, KRABD2, MTG1, NMS, TNS4, TTLL2, ZNF569

Column: mmc2.xlsx-Table_S6-Unnamed_878
Genes (12): CCDC158, CETN3, COX11, CTNNBIP1, EGLN3, GSTM4, PNMA8B, PTPN3, RASL10A, TMEM248, TPSAB1, TRMT2A

Column: mmc2.xlsx-Table_S6-Unnamed_879
Genes (12): DACT3, E2F7, FBXL19, HSP90AA1, KRTAP19-1, PPP5C, RNF128, SPATA19, SULT1A3, TARBP2, TPMT, ZNF649

Column: mmc2.xlsx-Table_S6-Unnamed_880
Genes (11): B3GAT3, GSC2, KLC1, MICA, NANP, NOX4, SRSF3, SUPT20HL1, THUMPD2, TUBB3, ZNF740

Column: mmc2.xlsx-Table_S6-Unnamed_881
Genes (12): CGNL1, DZIP1L, GCSAML, IGFL2, MAGED2, MAP3K13, NUCB1, REXO4, SESN1, TRIM4, TRMT2B, ZFP69

Column: mmc2.xlsx-Table_S6-Unnamed_882
Genes (12): CPLX4, DAND5, FASTK, JRKL, LDHAL6A, MRS2, PLEKHA8, RBL1, SLC29A1, TPR, ZNF394, ZNFX1

Column: mmc2.xlsx-Table_S6-Unnamed_883
Genes (11): HS6ST3, KATNAL1, LOX, NCKAP5L, PCK2, PRPF40A, TFCP2L1, TSPAN32, XRN2, ZNF423, ZNF510

Column: mmc2.xlsx-Table_S6-Unnamed_884
Genes (12): ACMSD, BTF3, HGF, LMCD1, RAP2B, RASL10A, SLC25A43, TCHP, TMEM132D, TMEM229B, TMPRSS4, ZDHHC18

Column: mmc2.xlsx-Table_S6-Unnamed_885
Genes (12): CUL7, H2AC14, KRTAP10-12, MAGEB6, MED7, ORAI3, SLC36A2, SPATA19, SYT16, TACR1, UQCRB, WIPI2

Column: mmc2.xlsx-Table_S6-Unnamed_886
Genes (12): CBLN4, CCDC25, CNDP2, DEFB132, DIMT1, MSX2, NOX4, RBBP9, RRP1, TBC1D14, USP44, ZNF460

Column: mmc2.xlsx-Table_S6-Unnamed_887
Genes (11): ARHGEF26, IGFL2, KRTAP20-2, OR52B4, PHB2, PLA2G4A, SERPINB4, SP5, TM7SF2, WDR53, ZNF609

Column: mmc2.xlsx-Table_S6-Unnamed_888
Genes (12): ADAD2, CPLX4, DIXDC1, GLT8D1, KRTAP11-1, LRRC8C, NLGN4X, TARS1, TGM6, USP34, VASH2, VKORC1L1

Column: mmc2.xlsx-Table_S6-Unnamed_889
Genes (11): ASF1B, CCNI2, CDC42BPB, CEACAM5, KRR1, MRPS28, PROZ, SLITRK6, SYNE2, TRMU, ZNF304

Column: mmc2.xlsx-Table_S6-Unnamed_890
Genes (11): ACMSD, ALX3, ARHGAP10, ARHGEF17, CCNE2, DNMT3B, PEX5L, RNF38, SRI, SSH1, TFEC

Column: mmc2.xlsx-Table_S6-Unnamed_891
Genes (12): CCKAR, CEP128, EPHA10, FAM78B, LDHA, MEI1, NCOA3, PANX2, SLC36A2, TRIM36, ZMYND11, ZNF750

Column: mmc2.xlsx-Table_S6-Unnamed_892
Genes (12): CA9, GPR107, MSX2, PASD1, PIGM, PIGZ, PRKDC, SAP30L, SLC2A12, SNX2, TP53AIP1, ZFYVE26

Column: mmc2.xlsx-Table_S6-Unnamed_893
Genes (12): DNAJC2, FKBP4, NFU1, NUDCD3, OR52B4, PTTG1IP, RTBDN, SMO, TFAP2E, TMCC1, TMCO1, VSTM5

Column: mmc2.xlsx-Table_S6-Unnamed_894
Genes (12): ARMC10, BMPR1A, CAP2, CLP1, FGF3, KLHL12, SEC31B, SVOP, TGM6, VCL, WDR62, ZNF711

Column: mmc2.xlsx-Table_S6-Unnamed_895
Genes (12): ACAT1, CEACAM5, DRC9, MAGIX, MECR, MPHOSPH6, MSGN1, NTN1, OR9Q1, PRSS22, UBTF, ZNF681

Column: mmc2.xlsx-Table_S6-Unnamed_896
Genes (12): ALDH1B1, ALX3, CRYZL1, GCDH, HMGCS2, NDC1, NUAK2, OR2AT4, SSR3, TRIM38, TRIML1, ZBED3

Column: mmc2.xlsx-Table_S6-Unnamed_897
Genes (10): ARMC12, CCKAR, CDH18, GCLM, GK3, OR4C45, PCDH18, SNX24, VAPB, ZNF324

Column: mmc2.xlsx-Table_S6-Unnamed_898
Genes (11): CXCL9, GPATCH11, HOXD11, MUC13, PASD1, PHF21A, PNO1, PRXL2C, SSX2IP, THEM6, ZC2HC1B

Column: mmc2.xlsx-Table_S6-Unnamed_899
Genes (11): OR5D18, PANX1, PRR14L, RBM19, RFTN2, RTBDN, SAMD9L, TNFRSF13C, TRPM4, ZNF606, ZNF684

Column: mmc2.xlsx-Table_S6-Unnamed_900
Genes (11): DTWD2, FBRS, HMG20B, HSPA12B, IFIT5, METTL8, PDE4C, PDZD11, SVOP, WFIKKN2, ZNF217

Column: mmc2.xlsx-Table_S6-Unnamed_901
Genes (10): GEN1, KNDC1, OTX1, PATL1, PRSS22, RBMX2, SEC61G, SLC45A2, SRRM2, ZMYM3

Column: mmc2.xlsx-Table_S6-Unnamed_902
Genes (11): CD200R1L, EBNA1BP2, HMGCS2, MRO, SACK1F, TMEM245, TRIM52, UST, VASN, VCX3A, ZNF106

Column: mmc2.xlsx-Table_S6-Unnamed_903
Genes (10): ANXA7, DAGLA, DBF4, EMG1, HSH2D, MAPK11, OR4C45, SNAP23, ZNF366, ZNF626

Column: mmc2.xlsx-Table_S6-Unnamed_904
Genes (11): CFAP91, CLEC4G, GC, GNG5, MFGE8, MLANA, MRTFA, SFPQ, SLC38A10, ZC2HC1B, ZNF7

Column: mmc2.xlsx-Table_S6-Unnamed_905
Genes (11): ASRGL1, CCDC107, CDKN2B, CPB1, DYNLRB1, EID2, IL9R, PRR14L, PSG11, REV1, TMEM14B

Column: mmc2.xlsx-Table_S6-Unnamed_906
Genes (11): CADM4, CARF, DRC4, GLIS2, HSPA12B, METTL13, NSMCE4A, PLA2G4F, SYNC, TRIM48, USP7

Column: mmc2.xlsx-Table_S6-Unnamed_907
Genes (11): DIO2, DRAM2, HACL2, HTR2B, IL3RA, MLX, PPP1R1B, SLC12A3, SLC45A2, SLX4, YTHDF2

Column: mmc2.xlsx-Table_S6-Unnamed_908
Genes (11): ABCG1, CMKLR2, COMT, DUS3L, GTF2E2, MRO, POLB, RIPPLY2, SP8, TRAT1, ZNF461

Column: mmc2.xlsx-Table_S6-Unnamed_909
Genes (10): ABTB2, AGXT2, CCNA1, ITGB3BP, NVL, PARK7, SLC12A6, TPTE, WNK4, ZFP37

Column: mmc2.xlsx-Table_S6-Unnamed_910
Genes (11): BLTP3B, BTG3, GC, IL33R, LRRC8D, OR13J1, RETREG3, SCML2, SLC7A10, TRPM3, WNK2

Column: mmc2.xlsx-Table_S6-Unnamed_911
Genes (11): ADH7, COL1A1, INSRR, MED11, MYOT, NOD1, NUDT15, PPP4R3A, PSG11, TXNIP, ZKSCAN5

Column: mmc2.xlsx-Table_S6-Unnamed_912
Genes (11): CACNA1F, CADM4, CHAC2, DCST2, DLGAP1, DNAAF2, FBXL2, NCSTN, SMPDL3B, STEAP3, UVSSA

Column: mmc2.xlsx-Table_S6-Unnamed_913
Genes (10): ANKAR, FUT9, LURAP1, PAMR1, PPP1R1B, RPP14, SYCP3, VHL, ZNF527, ZNF589

Column: mmc2.xlsx-Table_S6-Unnamed_914
Genes (10): CDC25C, CMKLR2, COL20A1, KDM2B, PRIM1, PRR21, SAA2, TMEM182, USP3, ZDBF2

Column: mmc2.xlsx-Table_S6-Unnamed_915
Genes (10): AGXT2, ALKBH5, BTBD3, FBXW12, HSPA1B, KCNJ14, SPATA16, TRMT61A, ULBP1, YWHAG

Column: mmc2.xlsx-Table_S6-Unnamed_916
Genes (11): COX16, FAM180A, FNDC4, GNPAT, KCTD21, OR4C46, POLR3C, SCML2, TMEM170A, TRIM14, UAP1L1

Column: mmc2.xlsx-Table_S6-Unnamed_917
Genes (10): ADH7, ALOX15B, CACNB1, GLRX, KRTAP19-2, MAGEA10, OPN3, PPP1R26, TET1, YTHDF3

Column: mmc2.xlsx-Table_S6-Unnamed_918
Genes (11): ASPA, CLIC1, DLGAP1, H2AC7, LRRC14, LYRM2, RDH12, SDF4, SPRY4, VSX2, ZNF326

Column: mmc2.xlsx-Table_S6-Unnamed_919
Genes (11): ANKAR, FOXI2, GSTA5, HOXD9, LRP5, MRPL18, MYH7B, NCKAP1, RHOF, THUMPD3, TRIM63

Column: mmc2.xlsx-Table_S6-Unnamed_920
Genes (11): ANAPC10, CDC25C, CXCL2, NEDD4, NEK11, NHERF2, SERPINB10, SPTSSB, TBC1D5, TNNI1, ZNF276

Column: mmc2.xlsx-Table_S6-Unnamed_921
Genes (9): DRD3, LRGUK, MED30, NAA38, PIP4P1, QTRT1, SLC28A1, TBC1D1, TMEM132E

Column: mmc2.xlsx-Table_S6-Unnamed_922
Genes (11): ARL5B, CDCA4, EMC1, FNDC4, HS3ST2, METAP1, PITX2, SARS2, SP4, THBD, TSHB

Column: mmc2.xlsx-Table_S6-Unnamed_923
Genes (11): ATM, COL9A3, MAGEA10, MCM3, OR5K3, PBK, PCDH12, PCDHB12, PUS1, SHANK3, TMEM68

Column: mmc2.xlsx-Table_S6-Unnamed_924
Genes (10): ASPA, LDHD, LRRC18, MICU3, NPY2R, NRG3, SCRN2, SYT13, UBE2D1, ZNF395

Column: mmc2.xlsx-Table_S6-Unnamed_925
Genes (11): ATP6V1G1, CYGB, GSTA5, INHBB, MAPKAPK5, POLA2, RPE, STRA6, TES, ZNF560, ZNF582

Column: mmc2.xlsx-Table_S6-Unnamed_926
Genes (10): BAHCC1, CXCL2, FGF6, HOGA1, HSBP1, ODAD3, SLC26A7, SQLE, SRPRA, ZNF232

Column: mmc2.xlsx-Table_S6-Unnamed_927
Genes (11): COMMD3, DNAJB4, KRT24, KRTAP4-4, LMTK3, LRGUK, PAEP, RILPL2, SF3A3, XRN1, ZNF25

Column: mmc2.xlsx-Table_S6-Unnamed_928
Genes (11): CDCA4, CHRNE, EHD4, G0S2, H2BC13, OR4D5, PRB1, TIGIT, TTC8, ZNF280C, ZNF641

Column: mmc2.xlsx-Table_S6-Unnamed_929
Genes (10): CCT6A, CFAP58, COQ2, MCF2, NECAP2, OR5K3, REG1A, SPIRE1, TRAF3IP3, ZNF263

Column: mmc2.xlsx-Table_S6-Unnamed_930
Genes (7): ATPSCKMT, IRS4, PRIMA1, RAG1, SQSTM1, UBAP2L, ZNF726

Column: mmc2.xlsx-Table_S6-Unnamed_931
Genes (10): CCDC70, CES4A, CLEC1A, FERMT2, KCNK3, RPE, SFMBT1, SMIM8, TCTN3, ZNF555

Column: mmc2.xlsx-Table_S6-Unnamed_932
Genes (9): CBLN3, IP6K3, LY6G6C, RAB33A, RETN, STOM, VGF, WDR5, ZSCAN32

Column: mmc2.xlsx-Table_S6-Unnamed_933
Genes (11): ARHGAP33, BBS7, C1QL1, INSL4, KRTAP4-4, MOGAT3, MRPL4, PRDM9, RENBP, TG, THRA

Column: mmc2.xlsx-Table_S6-Unnamed_934
Genes (10): CAVIN3, F8, FABP12, H2BC13, MAP6D1, OR5H14, PRDM15, PRG4, SHC1, ZNF689

Column: mmc2.xlsx-Table_S6-Unnamed_935
Genes (10): EML5, FZD6, GIPC2, MAB21L2, MCF2, PYCR3, SLC9A3, TEX35, UFSP1, USP36

Column: mmc2.xlsx-Table_S6-Unnamed_936
Genes (10): ABT1, GNAL, IRS4, PTPRH, SNAI1, TNFRSF1B, USP16, ZNF501, ZNF605, ZNF773

Column: mmc2.xlsx-Table_S6-Unnamed_937
Genes (11): CYP2F1, EPHX3, FERMT2, HECW2, MED24, OR2T4, PCDHGA7, SERTAD3, WDPCP, ZNF879, ZNF880

Column: mmc2.xlsx-Table_S6-Unnamed_938
Genes (11): DNAJC15, EFCAB7, EFNA4, IP6K3, KNG1, LYZL6, OR2D3, TFAP2A, TIPARP, TNFSF14, ZNF490

Column: mmc2.xlsx-Table_S6-Unnamed_939
Genes (11): FABP4, FAM151A, GPR34, GTPBP10, GYG2, MDC1, MYL6B, NIPAL2, PCDHGA12, PNMA6A, PRDM9

Column: mmc2.xlsx-Table_S6-Unnamed_940
Genes (11): AKR1B15, ATP2A3, CHERP, DEFB128, DRC10, ELF3, FABP12, NCDN, SCGB3A2, TCEAL9, VPS35

Column: mmc2.xlsx-Table_S6-Unnamed_941
Genes (10): BDKRB1, CLEC3A, DUSP6, NDUFB1, PTPRR, RD3, RNASE13, SIRAL1, SNX19, TULP3

Column: mmc2.xlsx-Table_S6-Unnamed_942
Genes (11): AP4M1, CYP2C18, ESYT2, GRIK3, GRM2, PNPO, SRRM4, TCEAL1, WDR82, ZNF605, ZNF701

Column: mmc2.xlsx-Table_S6-Unnamed_943
Genes (11): ARHGDIB, BCAT1, EPHX3, LAMB2, LRRC32, METTL6, MPP3, NCBP2, OGG1, RGS9BP, USP9X

Column: mmc2.xlsx-Table_S6-Unnamed_944
Genes (11): APLF, CA13, CASP9, CXCL12, FAM186A, KLHDC7B, LYZL6, NDN, PNLIPRP2, POLR3H, SYNRG

Column: mmc2.xlsx-Table_S6-Unnamed_945
Genes (11): FABP4, GPX3, HES6, LIPF, PUS3, SLC25A4, SPATA9, SYT14, TFRC, UMOD, UNC50

Column: mmc2.xlsx-Table_S6-Unnamed_946
Genes (10): AGBL4, CASKIN2, DRC10, ETV2, KIAA1586, SKOR1, SPARCL1, TSC1, UCHL3, UGGT1

Column: mmc2.xlsx-Table_S6-Unnamed_947
Genes (10): CLEC3A, DIAPH2, DVL3, LECT2, NCOA2, PRR22, RHO, SEMA3B, TAS2R39, ZNF174

Column: mmc2.xlsx-Table_S6-Unnamed_948
Genes (11): ACTL6B, DPYSL3, EPS8, ESRP2, GALNT13, HS3ST6, LRRC57, RGS22, SF3B3, SRRM4, UTRN

Column: mmc2.xlsx-Table_S6-Unnamed_949
Genes (11): AARS2, CCDC87, IL15, IL4I1, LSM11, METTL6, SLC13A4, TCEANC2, TMEM47, TXNDC16, ZFP69B

Column: mmc2.xlsx-Table_S6-Unnamed_950
Genes (11): FAIM2, FDX1, HHLA1, MAPRE3, MINK1, NDN, SLITRK2, SYNDIG1, TNN, ZNF264, ZNF275

Column: mmc2.xlsx-Table_S6-Unnamed_951
Genes (10): BPIFB6, CLEC14A, CWF19L2, DDX17, LIPF, MINDY2, SPINK6, TRIB2, TUBB4A, WBP2NL

Column: mmc2.xlsx-Table_S6-Unnamed_952
Genes (10): ARHGAP8, CRIPT, CYP20A1, KLHL31, MGAT3, PGAM4, SLC30A8, SLC35F3, STK25, TGFBR2

Column: mmc2.xlsx-Table_S6-Unnamed_953
Genes (10): CBY2, GNG7, KLK12, LECT2, OR5AR1, PGAP1, RAD51AP1, SOX12, SPIRE2, ZBTB20

Column: mmc2.xlsx-Table_S6-Unnamed_954
Genes (9): AIF1L, ELOVL4, GALNT13, KLHL8, MYOZ3, QSER1, RNF8, RP1L1, TVP23C

Column: mmc2.xlsx-Table_S6-Unnamed_955
Genes (8): CCDC87, CLEC2B, P4HA3, PCDHGC4, PTER, RBMS2, SH2D1A, WDR91

Column: mmc2.xlsx-Table_S6-Unnamed_956
Genes (10): CDK12, CH25H, ENTR1, IGFLR1, MAPK9, PARM1, PIH1D2, RAB3GAP1, RAPGEF1, SYNDIG1

Column: mmc2.xlsx-Table_S6-Unnamed_957
Genes (10): BPIFB6, CDK6, CEP76, COQ5, CPLX1, IRX1, OR56A1, RNASE11, TRAM2, ZNF575

Column: mmc2.xlsx-Table_S6-Unnamed_958
Genes (10): ABCA10, DLX1, KLHL31, MDH1B, NPM3, RLN1, RTL5, SEC31A, TRIB3, TRIM60

Column: mmc2.xlsx-Table_S6-Unnamed_959
Genes (10): B3GALNT2, COLGALT1, DRC8, NCEH1, NEUROG1, OR5AR1, PTPDC1, SMAGP, SMOC1, ZNF705A

Column: mmc2.xlsx-Table_S6-Unnamed_960
Genes (10): AIF1L, COL26A1, DOCK7, ELAPOR1, LRP2, MRPS25, OCA2, SEMA6A, SRD5A1, TRAPPC4

Column: mmc2.xlsx-Table_S6-Unnamed_961
Genes (10): ADGRA2, FGF7, ORC6, PAAF1, PCDHGC4, PPP1R3A, SSX1, TBC1D12, ZNF451, ZNHIT3

Column: mmc2.xlsx-Table_S6-Unnamed_962
Genes (9): ALDH1A3, CCDC138, CEACAM21, DUSP14, OR2M7, PIH1D2, POLE2, RBMXL3, UQCRFS1

Column: mmc2.xlsx-Table_S6-Unnamed_963
Genes (10): ABRACL, BLOC1S2, C1QTNF9B, CPLX1, CYP2C19, IPO9, KIF13B, PHACTR4, UBE2G2, VSNL1

Column: mmc2.xlsx-Table_S6-Unnamed_964
Genes (10): GOLGA1, MEX3B, PLA2G1B, PRDM14, PTGER2, SHC3, STARD9, TEX101, TRIM60, UBXN7

Column: mmc2.xlsx-Table_S6-Unnamed_965
Genes (10): ABCC6, BTG1, GCNT1, GPR45, MTMR11, PGAM5, SLC17A9, SMIM21, ZNF22, ZNF705A

Column: mmc2.xlsx-Table_S6-Unnamed_966
Genes (8): ASAH2B, CEP57L1, FNBP1, MRPL52, OCA2, SULT4A1, TARS2, TBC1D7

Column: mmc2.xlsx-Table_S6-Unnamed_967
Genes (10): AGMO, ATXN3, BTF3L4, MT1H, PCP4, PPP1R3A, S100P, SPRED2, WFDC13, ZNF652
